Paper: PMC7746722
Source: Rummagene, which extracts columns of genes from supplementary tables. Genes are given as human symbols even where the study used another organism, and not in the table's order.

Column: 41598_2020_Article_79312.nxml--Gene_name
Caption: cultured PBMCs with TRIzol and examined by evaluating the A260/A280 ratio for values between **1**  List of the sequence of gene primersβ-actinTBX21GATA3IL-17ARORCIL-10Foxp3
Genes (5): GATA3 RORC IL17A IL10 TBX21
